Paper: PMC8700457
Gene lists read by software from the paper's tables and supplementary files (Rummagene). Names were converted to human gene symbols, whatever the organism studied; row order is not kept.

Column: diagnostics-11-02238.nxml--Candidate
Caption: for IC/BPS with Hunner lesions, and NGF and PD-ECGF for IC/BPS without Hunner lesions (**Table 1**)  Potential biomarkers of IC/BPSAPFBAFFCCL2CXCL10EGFHB-EGFHIF1αIL-6IL-17MMP-9NGFNOPD-ECGFTLR4TLR7TNFαVEGF
Genes (12): CXCL10, IL6, TLR7, TNFSF13B, EGF, IL17A, VEGFA, MMP9, CCL2, TLR4, NGF, SCO2
